Gene lists read by software from the paper's tables and supplementary files (Rummagene). Names were converted to human gene symbols, whatever the organism studied; row order is not kept.

Genes (8): SMPDL3B, IFI6, RPA2, STX12, FGR, FAM76A, THEMIS2, PPP1R8
Column: v1.xml-TABLE_4-Deleted_genes

Paper: PMC10167679
